Paper: PMC8450583
Source: Rummagene, which extracts columns of genes from supplementary tables. Genes are given as human symbols even where the study used another organism, and not in the table's order.

Column: Table_3.XLSX-Phosphorylation-Gene_Name
Caption: additionally predicts 14-3-3 binding motifs for several hypo- and hyperphosphorylated proteins as presented in **Supplementary Table 3**  Precompiled list of the phospho-proteome analysis  Click here for additional data file
Genes (40): AHNAK ANLN BRIP1 CAVIN1 CDC42EP1 CEP170 CEP170B CLASP2 COL17A1 CSNK1D DOCK7 EMD EPN3 INCENP LEMD3 LMNA MAGI3 MCM4 MDC1 MYO1E NDRG1 NFIA PHRF1 PLEKHG3 PPIP5K2 PRRC2C PSIP1 RANBP2 RAP1GAP2 RBMX RPS6 SF3B1 SIPA1L1 SPAG9 SRRM2 TANC2 TMPO U2SURP ZNF281 ZNF687

Column: Table_1.XLS-Alonso_Group_cDNA_Array-Unnamed_0
Caption: data analyses were performed at the core facility of the German Cancer Center (DKFZ) (**Supplementary Table 1**)  CDNA microarray data analysis from the Alonso group, DKFZ, Heidelberg  Click here for additional data file
Genes (86): ADM ANGPTL4 ANKRD1 APCDD1 APOE ATF3 ATP2A2 AURKB CALR CASP4 CCN1 CCN2 CCNA1 CCND1 CD44 CD55 CD82 CDC7 CDH13 CRABP2 CRYAB CXCL1 CXCL8 DCN DDIT3 DDIT4 DNAJB1 DUT E2F2 EIF1 EPCAM FBLN1 FOSB FOXA1 FST GADD45B GADD45G GALR2 GDF15 HCLS1 HNRNPA1 HSP90AA1 HSPA1A HSPA5 HYOU1 ID2 IVNS1ABP KIF14 LGALS1 MAFF MAFG MAX MMP3 MYC NGF NRP1 OAS3 OSGIN1 PDCD6IP PFN1 PKMYT1 PLAU PPP1R15A PTHLH RAD54L RAD9A RRM2 S100A4 SEL1L SERPINE1 SERTAD1 SPARC STAT1 TGM1 TGM2 THBS1 TNFRSF10D TNFRSF21 TNFRSF6B TNFSF10 TOP2A TSPYL2 TTK TXNRD1 UBA7 XAF1
